Paper: PMC13595512
Source: Rummagene, which extracts columns of genes from supplementary tables. Genes are given as human symbols even where the study used another organism, and not in the table's order.

Column: 12882_2026_5135_MOESM1_ESM.docx-0-Item
Genes (15): KRT20, KRT23, KRT1, KRT15, KRT10, KRT14, KRT18, KRT9, KRT4, KRT17, KRT19, KRT5, KRT7, KRT3, KRT16
